Paper: PMC8266987
Gene lists read by software from the paper's tables and supplementary files (Rummagene). Names were converted to human gene symbols, whatever the organism studied; row order is not kept.

Column: 43141_2021_184_MOESM2_ESM.docx-0-Gene_name; 43141_2021_184_MOESM2_ESM.docx-0-Human_s_orthologs_ID
Caption: was downloaded from the gene ontology consortium (http://geneontology.org/) and imported to CLC Genomic Workbench (8.5.**1**)  The list of selected hypoxia- associated genes for gene network analysis. Table S2: Principle component analysis of phenotypic traits for discriminate analysis and clustering the highland and lowland populations. Table S3: The classification of highland and lowland chickens based on the discriminate analysis
Genes (46): AKAP12 AKT1 ALPK3 APOB ARG2 ATAD2 ATR BAG1 BARD1 BCL2 BDKRB2 BGLAP BID BMX CA4 CASP3 CCDC170 CD109 CD200 CENPF CSF1 CTNNB1 CYCS DDAH1 DKK1 DNM1 DNM1L DOT1L DRC4 DVL1 EP300 GPNMB GPX1 GSK3B HDAC10 HIF1A IRS1 IRS2 LRP1B LRP5 LRP6 LRPPRC MAPT MCU MICU1 NOS1

Column: 43141_2021_184_MOESM2_ESM.docx-1-Gene_names
Genes (34): NOS2 NQO1 NR3C1 OGDH OPA1 PARP1 PDE5A PDPK1 POLQ PRKDC RHOA RIF1 RUNX2 SAMD3 SGK1 SIRT2 SLC18A2 SLC38A6 SLC8A1 SLC8B1 SLC9A1 SLX4 SOD2 SOST SYNE2 TBC1D4 TGFBR1 TNFRSF11B TYR UIMC1 USP1 VEGFC XDH XIRP1

Column: 43141_2021_184_MOESM2_ESM.docx-1-Human_s_orthologs_IDs
Genes (33): NOS2 NQO1 NR3C1 OGDH OPA1 PARP1 PDE5A PDPK1 POLQ PRKDC RHOA RIF1 RUNX2 SAMD3 SGK1 SIRT2 SLC18A2 SLC38A6 SLC8A1 SLC8B1 SLC9A1 SLX4 SOST SYNE2 TBC1D4 TGFBR1 TNFRSF11B TYR UIMC1 USP1 VEGFC XDH XIRP1

Column: 43141_2021_184_MOESM1_ESM.doc-6-Overlapping_genes
Caption: highland and lowland Iranian native chickens to identify genomic variants associated with hypoxia conditions [5**1**]  Supplementary material
Genes (11): ALG5 CNGA3 COBLL1 DCLRE1A GOSR1 NCAPD3 POLQ PRKDC SLC38A6 SYTL2 UTP20
